Paper: PMC7520083
Gene lists read by software from the paper's tables and supplementary files (Rummagene). Names were converted to human gene symbols, whatever the organism studied; row order is not kept.

Column: CTM2-10-e183-s002.xls-Multiple_sclerosis-Unnamed_5
Caption: Supporting Information  Click here for additional data file
Genes (68): AHI1, ALPK2, ARHGEF10, ARL11, ASAP2, BACH2, BATF, CD40, CD58, CD6, CD86, CHST12, CLEC16A, DDAH1, DSC1, EN1, EOMES, EPS15L1, EVI5, GPC5, GPR65, HACE1, HHEX, HLA-B, IL12A, IL12B, IL22RA2, IL2RA, IL7R, IRF8, KIF1B, MAF, MALT1, MAP3K14, MAPK1, MERTK, MLANA, MMP10, MPHOSPH9, MYB, MYC, NDFIP1, NFKBIZ, OLIG3, PLCL2, POPDC3, PTGER4, RGS1, RNASEL, RPS6KB1, RREB1, SAE1, SAMD12, SLC25A36, SOX8, SP140, STAT3, THADA, TLL1, TNFRSF1A, TRIM2, TSBP1, VTI1A, VWA8, YWHAG, ZBTB46, ZFP36L1, ZIC1

Column: CTM2-10-e183-s002.xls-Multiple_sclerosis-Unnamed_11
Caption: Supporting Information  Click here for additional data file
Genes (44): AHI1, ALPK2, ARL11, BACH2, BATF, CD40, CD58, CD6, CD86, CHST12, CLEC16A, DDAH1, EOMES, EPS15L1, GPR65, IL2RA, IL7R, IRF8, KIF1B, MAF, MALT1, MAP3K14, MAPK1, MLANA, MMP10, MYB, NDFIP1, NFKBIZ, PTGER4, RNASEL, RREB1, SAE1, SAMD12, SOX8, SP140, STAT3, TLL1, TNFRSF1A, TRIM2, TSBP1, VTI1A, YWHAG, ZBTB46, ZFP36L1

Column: CTM2-10-e183-s002.xls-Systemic_lupus_erythematosus-Unnamed_5
Caption: Supporting Information  Click here for additional data file
Genes (26): AFF1, APOBEC4, BACH2, BANK1, BLTP3A, CD44, COL25A1, ETS1, GPR19, IKZF1, IRF5, ITGAM, LEF1, NAALADL2, OR4A15, PTTG1, PXK, RASGRP3, SCN10A, SLC15A4, SLC1A7, SLC29A3, STAT4, TNFAIP3, TNFSF4, WDFY4

Column: CTM2-10-e183-s002.xls-Systemic_lupus_erythematosus-Unnamed_12
Caption: Supporting Information  Click here for additional data file
Genes (17): AFF1, BACH2, BLTP3A, COL25A1, ETS1, GPR19, IKZF1, IRF5, ITGAM, LEF1, NAALADL2, PXK, SLC1A7, STAT4, TNFAIP3, TNFSF4, WDFY4

Column: CTM2-10-e183-s002.xls-Asthma-Unnamed_5
Caption: Supporting Information  Click here for additional data file
Genes (22): ACO1, CRCT1, GAB1, GSDMA, HLA-DOA, IL18R1, IL33, IL33R, IL6R, LRRC32, NDFIP1, NOTCH4, PDE4D, PRKG1, PYHIN1, RAD50, RORA, SLC22A5, SLC30A8, SMAD3, TBXT, ZNF665

Column: CTM2-10-e183-s002.xls-Asthma-Unnamed_11
Caption: Supporting Information  Click here for additional data file
Genes (18): ACO1, CRCT1, GAB1, HLA-DOA, IL18R1, IL33, IL33R, IL6R, LRRC32, NDFIP1, NOTCH4, PRKG1, PYHIN1, RAD50, SLC22A5, SLC30A8, SMAD3, TBXT

Column: CTM2-10-e183-s002.xls-Rheumatoid_arthritis-Unnamed_5
Caption: Supporting Information  Click here for additional data file
Genes (28): AFF3, ANXA3, ARHGEF3, ARID5B, B3GNT2, BATF, BLK, CCL21, CCR6, CD247, CD83, CDK6, CSF2, CTLA4, HLA-DRB1, HLA-G, MACIR, PADI4, POU3F1, PRKCB, PRKCH, PTPN2, RBPJ, RTKN2, SALL3, SPRED2, TNFRSF14, TRHDE

Column: CTM2-10-e183-s002.xls-Rheumatoid_arthritis-Unnamed_11
Caption: Supporting Information  Click here for additional data file
Genes (17): AFF3, B3GNT2, BATF, BLK, CCL21, CCR6, CD247, CDK6, CSF2, HLA-DRB1, HLA-G, PADI4, PRKCB, PRKCH, PTPN2, SPRED2, TNFRSF14

Column: CTM2-10-e183-s002.xls-Primary_biliary_cirrhosis-Unnamed_5
Caption: Supporting Information  Click here for additional data file
Genes (17): ARL14, CLEC16A, CXCR5, DENND1B, ELMO1, HLA-C, IL12A, IL12RB2, IL7R, NFKB1, ORMDL3, PLCL2, POU2AF1, RAD51B, STAT4, TAB1, TNFAIP2

Column: CTM2-10-e183-s002.xls-Primary_biliary_cirrhosis-Unnamed_11
Caption: Supporting Information  Click here for additional data file
Genes (14): ARL14, CLEC16A, CXCR5, DENND1B, ELMO1, HLA-C, IL12A, IL12RB2, IL7R, NFKB1, ORMDL3, POU2AF1, STAT4, TAB1

Column: CTM2-10-e183-s002.xls-Psoriasis-Unnamed_5
Caption: Supporting Information  Click here for additional data file
Genes (15): COG6, HLA-C, IFIH1, IFNLR1, IL12B, IL23A, LCE3D, NFKBIA, NOS2, RPS26, SDC4, TNFAIP3, TNIP1, TRAF3IP2, TSC1

Column: CTM2-10-e183-s002.xls-Psoriasis-Unnamed_11
Caption: Supporting Information  Click here for additional data file
Genes (10): IL12B, IL23A, NFKBIA, NOS2, RPS26, SDC4, TNFAIP3, TNIP1, TRAF3IP2, TSC1

Column: CTM2-10-e183-s002.xls-Inflammatory_biomarkers-Unnamed_5
Caption: Supporting Information  Click here for additional data file
Genes (12): ACKR1, AHCYL2, APBB1IP, CADM3, COMMD10, CR1, CRP, CYP4F8, DRGX, FAM135B, HBB, IL2RA

Column: CTM2-10-e183-s002.xls-Inflammatory_biomarkers-Unnamed_11
Caption: Supporting Information  Click here for additional data file
Genes (8): ACKR1, AHCYL2, APBB1IP, CADM3, CRP, DRGX, HBB, IL2RA

Column: CTM2-10-e183-s002.xls-Systemic_sclerosis-Unnamed_5
Caption: Supporting Information  Click here for additional data file
Genes (8): CD247, GRB10, IRF8, PSORS1C1, RHOB, SOX5, STAT4, TNIP1

Column: CTM2-10-e183-s002.xls-Others-Unnamed_6
Caption: Supporting Information  Click here for additional data file
Genes (82): ABL2, ACP5, ANKRD55, ANO6, ANTXR2, ANXA11, AXDND1, BCL2L11, BTNL2, C10orf67, C1GALT1, CAPZB, CBLN2, CD40, CENPU, CLEC16A, CLSTN2, COL22A1, COPB2, CROCC, CUEDC1, DDX6, DNAH5, DSG1, ELMO1, ENTPD6, EPS15, ERAP1, FCER1A, FUT8, GPR35, HLA-A, HLA-DQA2, HLA-DRB1, HLA-G, ID2, IFI16, IL10, IL12A, IL12B, IL2, IL4R, IL5RA, JARID2, JMJD1C, LBH, LPP, MED30, MET, MUC21, NAALADL2, NLRP11, PELI1, POU5F1, PPM1L, PRKRA, PSMG1, PTGER4, PTPN22, PUS10, RAB38, RAD50, REEP3, REL, RFK, SEMA6A, SPATS2L, SPMIP3, SPRED2, STAT4, STAT6, TCF4, TECRL, TFCP2L1, TIMMDC1, TMEM108, TNFRSF13B, UBAC2, WDR7, WWP2, ZDHHC23, ZFHX3

Column: CTM2-10-e183-s002.xls-Others-Unnamed_13
Caption: Supporting Information  Click here for additional data file
Genes (46): ABL2, ANKRD55, ANO6, ANTXR2, ANXA11, BTNL2, C10orf67, CAPZB, CD40, CENPU, CLEC16A, COL22A1, CUEDC1, DDX6, ELMO1, ENTPD6, ERAP1, HLA-DQA2, HLA-G, IL10, IL12A, IL4R, IL5RA, JMJD1C, LBH, LPP, MET, MUC21, POU5F1, PRKRA, PSMG1, PTGER4, PTPN22, PUS10, RAB38, REL, RFK, SPATS2L, SPRED2, STAT4, STAT6, TIMMDC1, TMEM108, WWP2, ZDHHC23, ZFHX3
